Gene lists read by software from the paper's tables and supplementary files (Rummagene). Names were converted to human gene symbols, whatever the organism studied; row order is not kept.

Genes (95): ABCC11, ABCC12, ABCD4, ACSM3, ACSM4, ADGRV1, AGRN, AHNAK, AHNAK2, AKAP11, ALDH1L1, ANKRD22, ANTKMT, ARL5C, ARVCF, ATAD3B, ATG2A, ATP10B, BIN1, BOC, BRME1, BSN, C8A, CAPN9, CD180, CDON, CEP126, CEP295, CEP295NL, CES5A, CFAP58, CLEC4F, CMYA5, CNTRL, COL11A1, COL16A1, COL28A1, COL4A4, COL6A2, COL6A3, COQ6, CYP2C9, DEF6, DIAPH3, DNAH10, DNAH6, DNAH9, DNASE1, DNASE2B, DOCK2, DOK7, DPEP3, EFCAB7, ELMO3, EPHA8, ETV3L, FASN, FAT1, FETUB, FHL3, FLG, FYB2, G6PC2, GALNT11, GBP5, GPATCH4, HEATR5A, HKDC1, HMCN1, HSPG2, IFIH1, IFT140, IGSF21, LRRC24, MCMDC2, MTR, MYBBP1A, MYH13, MYOM2, NEK10, NLRP1, OR11G2, OR2G3, OR51M1, OR5AU1, PALS1, PCDH12, PCDHB13, PKHD1L1, PKP1, PRX, QNG1, RIGI, SPMIP9, TIMD4
Column: supp_gr.276348.121_Supplemental_Table_S13.xlsx-Supp_Table_S13-Supplemental_Table_S13_-_Page_1_of_1
Caption: Supplemental Material

Genes (80): CAPN9, CES5A, CFAP100, COL16A1, COL6A3, DNAH10, DNAH9, DOK7, DPEP3, EPB41L5, FAT1, FETUB, GLDC, GNLY, HEATR5A, HMCN1, HSPG2, ID1, IDUA, IFT140, IFT172, KEL, KIF27, LPA, LRRC24, MCF2L, MCMDC2, MEGF6, MFSD2B, MICAL2, MTR, MYBBP1A, MYH13, MYOM2, NEK10, NINL, NLRP1, NOD2, NOP14, NXNL2, OBSCN, OR10A5, OR2C3, OR2G3, OR51M1, OR5AU1, OR6P1, PDE6A, PHYH, PKHD1, PKP1, PLB1, PLEKHG3, PPFIBP2, PPIC, PRIMPOL, PRX, PYGL, RNF213, RNF32, SCIN, SCRN2, SGSH, SIGLEC11, SLC22A14, SLC37A3, SLC5A9, SPMIP9, STAC, TEP1, TGM7, THSD7B, TMC2, TTC21B, UBA7, UGGT2, VARS1, VPS13D, VSX1, VWDE
Column: supp_gr.276348.121_Supplemental_Table_S13.xlsx-Supp_Table_S13-Unnamed_1
Caption: Supplemental Material

Genes (113): ABCC12, ABCC2, ACAN, ACSS2, ACTBL2, ADAM2, ADCY6, ADGRE3, ADSS1, AFMID, AK9, ALLC, AMACR, AOC3, ARRDC4, ASAP3, ATF4, BBOF1, BIN1, BRD8, BUB1B, C11orf24, C6orf141, CA1, CAPN3, CASP9, CCDC138, CD36, CD8A, CDON, CELSR3, CEP192, CEP250, CEP295, CEP55, CES5A, CFAP276, CFAP58, CHD1L, COL12A1, COL18A1, COL4A4, COL6A2, CPQ, CSGALNACT1, CTCFL, CYP24A1, CYP4A22, DEF6, DEFB124, DGLUCY, DLST, DNASE1, EFCAB11, ETV3L, FABP9, FAM171B, FAM178B, FAM186A, FBRSL1, FETUB, FGF20, FGFR1, FRMD4A, GAL3ST4, GALNT11, GIMAP8, GNPTAB, GPR3, HDC, HHIP, IFT140, ITPRIPL2, KCNK15, KDM5A, KIF24, KLHDC4, KRT75, KRT86, KRTAP1-1, LAMB2, LGALS2, LMOD3, LPA, LRIG2, LRPAP1, MCMDC2, MLXIPL, MMACHC, MTR, MYOM3, NCAPD2, NEURL2, NIN, NOP14, NPC1, OR13C3, OR1L1, OR2B11, OR2L13, OR2Y1, OR5B21, PCDHB6, PGLYRP3, PHRF1, PKP1, QRFPR, SLC10A6, SRFBP1, STAC, TAS2R8, TMEM156, UBE2U
Column: supp_gr.276348.121_Supplemental_Table_S1.xlsx-Supp_Table_S1-Supplemental_Table_S1_-_Page_1_of_1
Caption: Supplemental Material

Genes (110): AFG2B, CEP295, CTAGE1, CYP4A22, F12, FGF20, GCC1, GNLY, GPR3, GRIN3B, GRM8, HHIP, HSD17B13, IFIT1B, IFT140, IQCE, ITPRIPL2, KIF24, KIF2B, KRT26, KRT80, LAMB2, LGALS2, LMF1, LMOD3, LRR1, LTBP4, MCOLN2, MEGF6, MICA, MST1R, MTCL1, MTR, NAAA, NEURL2, NGF, NRG1, OPRD1, OR10H4, OR1C1, OR1L1, OR2AE1, OR2Y1, OR4C11, OR4K14, OR5B21, OR5H6, OR5L2, OR6K3, OR6P1, PCDH15, PCDHA1, PCDHB6, PCDHGA1, PJA2, PKD1L2, PKD2L1, PKP1, PMS1, PPP1R36, PROK1, PTX4, QTMAN, RAP1GAP2, RHPN2, RIOK2, RNF32, RPL10L, SERPINA9, SERPINB11, SHQ1, SIPA1, SKIC3, SLC22A14, SLC35A5, SLC35D4, SMIM8, SNAP47, SPMIP9, SPTA1, SRFBP1, STAC, SYNGR4, SYPL2, TAAR2, TAF4B, TCFL5, TIAM2, TIFA, TIMD4, TOP1MT, TSKS, TTYH2, TYRP1, UBA7, UNC5B, VARS1, VIL1, VPS54, WDR27, WIF1, XRCC1, ZC3HC1, ZNF106, ZNF175, ZNF385D, ZNF506, ZNF510, ZNF585B, ZNF671
Column: supp_gr.276348.121_Supplemental_Table_S1.xlsx-Supp_Table_S1-Unnamed_1
Caption: Supplemental Material

Genes (71): ABCC12, ABCC2, ACAN, ACSS2, ACTBL2, ADAM2, ADCY6, ADGRE3, AFMID, ALLC, ATF4, BBOF1, C11orf24, C6orf141, CA1, CAPN3, CD36, CD8A, CELSR3, CEP192, CEP295, CEP55, CES5A, CFAP276, CFAP58, COL12A1, COL18A1, COL4A4, COL6A2, CPQ, CSGALNACT1, CTCFL, CYP24A1, CYP4A22, DEF6, DEFB124, DNASE1, EFCAB11, ETV3L, FABP9, FAM171B, FAM178B, FAM186A, FETUB, GAL3ST4, GALNT11, GIMAP8, GNPTAB, IFT140, ITPRIPL2, KDM5A, KLHDC4, KRT75, KRTAP1-1, LAMB2, LGALS2, LMOD3, LPA, LRIG2, MLXIPL, MMACHC, NCAPD2, NIN, NPC1, OR13C3, OR1L1, OR2L13, OR2Y1, PCDHB6, SRFBP1, STAC
Column: supp_gr.276348.121_Supplemental_Table_S3.xlsx-Supp_Table_S3-Supplemental_Table_S3_-_Page_1_of_1
Caption: Supplemental Material

Genes (73): AFG2B, CEP295, CYP4A22, F12, GNLY, GPR3, GRIN3B, GRM8, HHIP, IFT140, ITPRIPL2, KIF24, KRT26, LAMB2, LGALS2, LMF1, LMOD3, MCOLN2, MEGF6, MICA, MST1R, MTCL1, NAAA, NEURL2, NRG1, OPRD1, OR10H4, OR1C1, OR1L1, OR2AE1, OR2Y1, OR4C11, OR4K14, OR5B21, OR5L2, OR6P1, PCDH15, PCDHB6, PCDHGA1, PKD1L2, PKP1, PPP1R36, QTMAN, RIOK2, SERPINB11, SHQ1, SIPA1, SKIC3, SLC22A14, SLC35A5, SMIM8, SPMIP9, SPTA1, SRFBP1, STAC, SYPL2, TAAR2, TCFL5, TIAM2, TIFA, TTYH2, UNC5B, VARS1, VIL1, VPS54, XRCC1, ZNF106, ZNF175, ZNF385D, ZNF506, ZNF510, ZNF585B, ZNF671
Column: supp_gr.276348.121_Supplemental_Table_S3.xlsx-Supp_Table_S3-Unnamed_1
Caption: Supplemental Material

Genes (90): ABCA7, ABCA8, ABCB5, ABCC11, ABCC2, ABCC3, ACOXL, ACTL7A, ADGRV1, AHNAK, ALPI, ALX1, ANTKMT, ATG2A, ATM, ATP2C2, BBS9, C8A, CAMTA1, CAND2, CASQ1, CCDC158, CCDC170, CCDC180, CCDC69, CEL, CEP112, CFAP61, CHTF18, CLTCL1, COL16A1, COL6A5, COL6A6, COL9A1, CRYBG1, CYP2A13, CYP2B6, CYP4F11, CYP4F12, DCHS2, DHDH, DNAH11, DNAH12, DNAH3, DNAH5, DNAH7, DNAH9, DNHD1, DST, DYNC2H1, ECRG4, FAM149A, FAT1, FAT2, FBN3, FOXK2, FUT2, GALNT11, GCC1, GP6, HEATR5A, HMCN1, IFIT1B, KCNH6, KIF25, KRT16, KRT7, KRT74, LAMA1, LAMA2, LPA, LRP2, MACF1, MCMDC2, MTMR11, MTUS1, MYO1H, NOP14, OR2C1, OR5H2, PYGL, RHPN2, SCIN, SERPINB11, SHQ1, SLC6A13, SRRM4, STXBP5L, TARS1, TLL2
Column: supp_gr.276348.121_Supplemental_Table_S7.xlsx-Supp_Table_S7-Supplemental_Table_S7_-_Page_1_of_1
Caption: Supplemental Material

Genes (95): AQP6, BCAR1, C6, CASQ1, CC2D1A, CCDC63, CDK5RAP2, COL21A1, COL6A5, COL6A6, CRYBG1, CUBN, CYP2B6, DBX1, DHDH, DNAH3, DNAI2, DPYD, ERICH6, FETUB, FMO2, FRAS1, GALNT11, GMIP, GSTM5, HK2, HMCN1, IGF2R, ISX, KANK1, KRT7, KRT75, KRT80, LRMDA, LRP2, MAMDC4, MC5R, MDN1, MMACHC, MYCBP2, MYO18B, MYO1H, MYOM2, NIN, OCA2, OR10A5, OR4B1, OR51B5, OR52N4, OTOG, PIK3C2B, PLEC, PRKN, PSRC1, RGL4, RHPN2, SAMD11, SCN4A, SEC14L4, SEC31B, SEMA5B, SERPINA9, SERPINB11, SH2B3, SLC5A9, SLC67A2, SPEG, SPTA1, SUSD2, SYNE1, TALDO1, TARS1, TENM2, TENM4, TG, TLL2, TMPRSS9, TNXB, TSR1, TTC21B, TTC27, TTLL4, UNC45B, UNC5B, UROC1, USP34, UTP20, VPS13B, VWA3A, WDR90, WWOX, XDH, XIRP1, ZNF225, ZNF721
Column: supp_gr.276348.121_Supplemental_Table_S7.xlsx-Supp_Table_S7-Unnamed_1
Caption: Supplemental Material

Genes (148): ABCC2, ACAD10, ACAN, ACO1, ACSM4, ADAM2, ADCY6, ADGRA1, ADGRE3, AFG2B, AFMID, AK9, ALLC, AMACR, ANKK1, AOC3, APOL1, ARFGAP3, ARRDC4, ASAP3, ATF4, BAHD1, BPIFB1, BRD8, BTBD16, C6orf141, CALML6, CASP9, CASQ1, CASQ2, CCBE1, CCDC138, CCDC158, CCDC174, CCDC180, CCDC33, CCDC38, CCDC63, CCDC73, CDC14B, CDON, CEP295, CES5A, CFAP276, CFAP58, CFAP61, CHD6, CNKSR1, CNTRL, COL12A1, COL4A4, COL6A1, COL6A2, COL6A3, COL9A2, CSGALNACT1, CTAGE1, CTCFL, CTRB1, CYP24A1, DEFB124, DHRS4, DNAJC6, DNASE1, DOCK7, DOK7, DRD4, EFCAB11, EFS, ELP6, ENPP3, ETV3L, F3, FABP9, FAM171B, FAM178B, FAM185A, FAM186A, FETUB, FGF20, FGFR1, FGGY, FSAF1, GAK, GAL3ST4, GALNT11, GNLY, GNPTAB, GPR152, GPR3, GPRIN3, GRIP1, HDC, HPX, HTR3A, IFT140, ITPRIPL2, JCAD, KCNJ11, KCNK15, KDM5A, KIF24, KRT75, KRT86, KRTAP1-1, KRTAP19-2, LDB3, LMOD3, LPA, LRMDA, LRPAP1, LYSMD4, MLXIP, MLXIPL, MOGAT3, MROH7, MTR, MYO5C, NAA11, NAGLU, NCAPD2, NCOR2, NIN, NINL, NIPSNAP3B, NOP14, NOP2, NPC1, OR13C3, OR1L1, OR2Y1, OR3A2, OR8D4, PARP15, PGLYRP3, PHC3, PHRF1, PINK1, POLM, PRR14L, PRX, QNG1, RHPN2, SCRN2, SKIC3, SLC10A6, SLC22A14, SPEG
Column: supp_gr.276348.121_Supplemental_Table_S5.xlsx-Supp_Table_S5-Supplemental_Table_S5_-_Page_1_of_1
Caption: Supplemental Material

Genes (151): AFG2B, AFMID, CARMIL1, CES5A, CFAP61, CTAGE1, CTRB1, CYP4A22, DDX11, DNAJC6, DNASE1, DOK7, DZIP3, ENDOU, ENPP3, FAM107B, FAM178B, FGGY, GAK, GNLY, GOLGA4, GPR3, GRIP1, GRM8, GTSF1L, GZMA, HHIP, HSD17B13, IFT140, IFT88, KCNH8, KIF24, KIF2B, KRT26, KRT74, KRTAP1-1, KRTAP19-2, KRTAP26-1, LAMB2, LAMB4, LGALS2, LRR1, LYSMD4, MAML2, MAN2B2, MC2R, MCOLN2, MICA, MTBP, MTCL1, NAA11, NAALAD2, NGF, NIN, NLRC5, NLRP14, NOP14, NPSR1, NRG1, OR10H4, OR13C3, OR13F1, OR1C1, OR1L1, OR2B11, OR2D2, OR2L13, OR2Y1, OR4B1, OR4C11, OR5L2, OR5M1, OR6K3, OR6P1, PARD6B, PCDH15, PCDHB12, PCDHB6, PCDHGA1, PHETA2, PJA2, PKD1L2, PKP1, PLCZ1, POLM, POLRMT, POMGNT2, PON3, POU6F2, PTPRQ, PTX4, QTMAN, RHBDF2, RHCE, RPL10L, S100A5, SACK1D, SAMD11, SCRN2, SERPINB11, SGSH, SH2D4B, SKIC3, SLC22A14, SLC2A12, SLC35A5, SLC35D4, SLC38A8, SMIM8, SPATA4, SPMIP9, SRFBP1, STAC, SULT1B1, SUSD2, TAAR2, TCF7L2, TCFL5, TCIRG1, TET1, TIAM2, TIFA, TLL2, TMC2, TMEM156, TNFRSF10A, TOP1MT, TSKS, TTPAL, TTYH2, TULP3, UGGT2, UNC5B, USP34, USP45, UTP15, VANGL1, VARS1, VEGFB, VIL1, VPS13D, WDR27, WFDC3, WIF1, ZBTB39, ZNF106, ZNF175, ZNF214, ZNF510, ZNF530, ZNF835
Column: supp_gr.276348.121_Supplemental_Table_S5.xlsx-Supp_Table_S5-Unnamed_1
Caption: Supplemental Material

Genes (92): ABCC2, ACAN, ACSS2, ACTBL2, ADAM2, ADCY6, ADGRE3, AFMID, AK9, ALLC, AMACR, AOC3, ARRDC4, ASAP3, ATF4, BBOF1, BRD8, BUB1B, C11orf24, C6orf141, CAPN3, CD36, CDON, CELSR3, CEP192, CEP250, CEP295, CEP55, CES5A, CFAP276, CHD1L, COL12A1, COL18A1, COL4A4, COL6A2, CPQ, CSGALNACT1, CTCFL, CYP24A1, DEF6, DEFB124, DGLUCY, DLST, DNASE1, ETV3L, FABP9, FAM171B, FAM186A, FBRSL1, FETUB, FGFR1, FRMD4A, GAL3ST4, GALNT11, GIMAP8, HDC, HHIP, IFT140, ITPRIPL2, KCNK15, KDM5A, KIF24, KLHDC4, KRT86, KRTAP1-1, LAMB2, LGALS2, LMOD3, LPA, LRPAP1, MCMDC2, MLXIPL, MMACHC, MTR, NCAPD2, NEURL2, NIN, NOP14, NPC1, OR13C3, OR1L1, OR2B11, OR2L13, OR2Y1, PCDHB6, PHRF1, PKP1, QRFPR, SLC10A6, SRFBP1, STAC, UBE2U
Column: supp_gr.276348.121_Supplemental_Table_S4.xlsx-Supp_Table_S4-Supplemental_Table_S4_-_Page_1_of_1
Caption: Supplemental Material

Genes (89): AFG2B, CEP295, CTAGE1, CYP4A22, F12, FGF20, GCC1, GNLY, GPR3, GRIN3B, GRM8, HHIP, HSD17B13, IFT140, KIF24, KIF2B, KRT26, KRT80, LAMB2, LGALS2, LMF1, LMOD3, LRR1, LTBP4, MCOLN2, MST1R, MTCL1, NAAA, NGF, NRG1, OPRD1, OR10H4, OR1C1, OR2AE1, OR2Y1, OR4C11, OR4K14, OR5B21, OR5H6, OR5L2, OR6K3, OR6P1, PCDH15, PCDHGA1, PJA2, PKD1L2, PKD2L1, PKP1, PMS1, PPP1R36, PROK1, PTX4, RIOK2, RNF32, RPL10L, SERPINA9, SIPA1, SLC22A14, SMIM8, SNAP47, SPMIP9, SPTA1, SRFBP1, SYNGR4, SYPL2, TAAR2, TAF4B, TCFL5, TIAM2, TIFA, TIMD4, TOP1MT, TSKS, TTYH2, TYRP1, UNC5B, VARS1, VIL1, VPS54, WDR27, WIF1, XRCC1, ZNF106, ZNF175, ZNF385D, ZNF506, ZNF510, ZNF585B, ZNF671
Column: supp_gr.276348.121_Supplemental_Table_S4.xlsx-Supp_Table_S4-Unnamed_1
Caption: Supplemental Material

Genes (104): ABCA13, ABCB4, ABCB5, ABCC11, ABCC12, ABCC2, ABCC4, ACACB, ACAD10, ACAN, ACO1, ACSM4, ACTBL2, ADGRA1, ADGRE3, ADGRV1, AGBL1, AHNAK, AHNAK2, ALG10B, ANK1, ANKRD22, ANTKMT, ARHGAP21, ASAP3, ASB16, ATAD3B, ATAD3C, ATIC, ATM, BEST2, BIN1, BRME1, BTN2A2, C16orf54, CAPN9, CASQ1, CBR1, CCDC138, CCDC158, CCKAR, CD109, CD4, CEP295, CEP295NL, CES5A, CFAP58, COL12A1, COL16A1, COL6A3, COQ6, CTRB1, CYP1A1, CYP4A22, CYP4B1, DCSTAMP, DGLUCY, DNA2, DNAH10, DNAH14, DNAH2, DNAH5, DNAH7, DNAH9, DOCK2, DRC3, DYSF, FAM13C, FARP2, FETUB, FGFR1, FGGY, FLG, FLNB, FLNC, FNDC7, FRAS1, FREM2, HDC, HEATR5A, HHIP, HMCN1, IFNK, ITGBL1, KCNH6, KRT26, KRT71, KRT75, LPA, LRRC24, MYO18A, MYO18B, MYOM1, NIN, NOP14, OBSCN, OR2G3, OR51M1, OR5AU1, PCDHB6, PCDHGA4, QNG1, RNF213, STAC
Column: supp_gr.276348.121_Supplemental_Table_S9.xlsx-Supp_Table_S9-Supplemental_Table_S9_-_Page_1_of_1
Caption: Supplemental Material

Genes (114): ABCC2, ACSM4, ADGRV1, AHNAK2, ANKK1, ASAP3, ATAD3B, BBOF1, BCAR1, BIN1, CAND2, CAPN9, CCKAR, CES5A, CFAP107, CFAP58, CFAP61, COL16A1, COL6A1, COL6A3, COQ6, CTRB1, CYP2B6, CYP3A43, CYP4A22, DCHS1, DGLUCY, DNAH11, DNAH14, DNAH2, DNAH9, DOK7, DPYD, ECRG4, EVC2, FAM149A, FBN3, FETUB, FGFR1, FGGY, FLG, FLNB, FNDC7, FRAS1, GALNT11, GBGT1, GEMIN5, HCN3, HEATR5A, HHIP, HMCN1, HOMER2, HOXA9, HTR3A, IDUA, IQGAP3, KCNH6, KIF26B, KRT71, KRT75, KRTAP10-11, LAMA2, LAMA5, LDB3, LRP2, LRRC24, LYSMD4, MCMDC2, MRGPRX3, MRPL58, MYH1, MYO18A, MYO18B, MYOM1, MYPN, NEK10, NIN, NINL, NLRP1, NOP14, NPC1, NRAP, OBSCN, OBSL1, OR10A5, OR2G3, OR51M1, OR5B21, OR5L2, OTOG, PCARE, PKP1, POU6F2, RAG1, RELN, RHBDF2, RIGI, RNF213, ROR2, RTN4, SERPINA9, SGSH, SIPA1, SLC22A14, SMIM8, SPTA1, SSUH2, SYNE1, TENM4, TET1, TIMD4, TTN, UNC5B, UTP20
Column: supp_gr.276348.121_Supplemental_Table_S9.xlsx-Supp_Table_S9-Unnamed_1
Caption: Supplemental Material

Genes (102): CFAP61, COL28A1, CYP4A22, FLNB, FRAS1, GALNS, GALNT11, GBGT1, HECTD4, HHIP, HMCN1, IDUA, IFT140, ISX, ITPRIPL2, KANK1, KCNH6, KRT75, LAMA2, LRP2, LRRC24, MICAL3, MRGPRX3, MTR, MYO18A, MYOM2, NAGLU, NEK10, NINL, NLRP14, NOP14, NPC1, OBSCN, OBSL1, OR10T2, OR2AE1, OR2D2, OR2G3, OR51M1, OR5AU1, OR5B21, OTOG, PARP15, PCARE, PCDHB6, PDE6A, PJA2, PKHD1L1, PKP1, PLEKHG1, PNPLA7, PON3, PRX, RAG1, RHBDF2, RNF213, RTN1, SACS, SAMD11, SCRN2, SERPINA9, SERPINB11, SGSH, SIPA1, SLC22A14, SLC25A46, SLC35A5, SLC35D4, SLC5A9, SPEG, SPMIP9, SPTA1, SRD5A3, SSUH2, STKLD1, SULT1B1, SULT1C3, SYNE1, SYNE2, TAF4B, TANGO2, TENM4, TET1, THSD7B, TMPRSS9, TTN, TYRP1, UBXN11, UNC5B, UROC1, VARS1, VIL1, VPS54, VSIG10L, VSX1, VWA3A, VWA5B1, VWDE, VWF, ZNF106, ZNF175, ZNF510
Column: supp_gr.276348.121_Supplemental_Table_S9.xlsx-Supp_Table_S9-Unnamed_2
Caption: Supplemental Material

Genes (36): ABCA13, ABCA4, ABCC11, ABCC2, ADGRV1, AHNAK2, ALDH1L1, ALX1, ANTKMT, ARHGAP21, CAPN9, CD109, COL28A1, COL6A3, DNAH14, DNAH2, DNAH3, DNAH9, DNASE1, DOCK2, DYSF, FAT1, FBP2, FETUB, FLNB, FRAS1, FREM2, HEATR5A, HMCN1, HSPG2, MYO18A, MYO1H, NEK10, NLRP1, OBSCN, OR51M1
Column: supp_gr.276348.121_Supplemental_Table_S14.xlsx-Supp_Table_S14-Supplemental_Table_S14_-_Page_1_of_1
Caption: Supplemental Material

Genes (37): AHNAK2, CAPN9, COL28A1, DNAH10, DNAH2, DNAH3, DNAH9, FETUB, FLNB, FRAS1, FREM2, HEATR5A, HELZ2, HHIP, HMCN1, IDUA, IFT140, IGSF21, LAMA5, LRP2, MAN2B2, MCMDC2, MICAL2, MROH9, MYH7B, MYO1H, NEK10, NLRP1, NUDT16, OBSCN, OR2G3, OR51M1, OR5AU1, PCDHA1, PLEC, PRX, SACS
Column: supp_gr.276348.121_Supplemental_Table_S14.xlsx-Supp_Table_S14-Unnamed_1
Caption: Supplemental Material

Genes (37): CES5A, FETUB, FRAS1, HEATR5A, HMCN1, IFT140, MC1R, MYH7B, NEK10, NLRP1, NRAP, OBSCN, OBSL1, OR2C3, OR2G3, OR51M1, OR5AU1, OTOG, PCDHA1, PCDHA8, PKHD1L1, PKP1, PLA2G4F, PPFIBP2, PRIMPOL, PRX, SLC22A14, SSUH2, TEP1, TMPRSS9, TRIOBP, UNC13B, UROC1, VARS1, VWDE, VWF, ZNF846
Column: supp_gr.276348.121_Supplemental_Table_S14.xlsx-Supp_Table_S14-Unnamed_2
Caption: Supplemental Material

Genes (47): AARS2, ABCA10, ACAN, ADGRE3, ALLC, ANTKMT, ARFGAP2, BOC, BRD8, CALML6, CCKAR, CD4, CEP295, CES5A, CFAP276, CIMIP4, CLCN7, COL6A1, DEFB124, DMRT3, DNASE1, DYSF, ECRG4, EME1, FAM186A, FETUB, GPD1, HDC, IFNK, IFT140, ITPRIPL2, LILRB3, LRRC24, MYO5C, NEURL2, NIN, OR10Z1, OR13C5, OR1L1, OR1N1, OR51M1, PARD6B, RHCE, SAMD11, STAC, TTC39B, UBE2U
Column: supp_gr.276348.121_Supplemental_Table_S8.xlsx-Supp_Table_S8-Supplemental_Table_S8_-_Page_1_of_1
Caption: Supplemental Material

Genes (52): CEP295, CLUL1, CPQ, CYP4A22, F12, FETUB, GPR3, HHIP, IDO1, ITPRIPL2, JAM3, KRT26, KRTAP10-11, LGALS2, MDFI, MRTFA, MTR, MYPN, NCAPD2, NGF, NOP14, NQO1, OR10H4, OR13G1, OR1L1, OR1N2, OR2L13, OR5L2, PCDHB6, PKP1, PRSS38, PRX, PTX4, RHCE, RNF32, RTN1, SLC22A14, SLC35G6, SMIM8, SULT1C3, TAAR2, TAF4B, TET1, TMC2, ULBP3, UNC79, VARS1, VIL1, ZNF106, ZNF385D, ZNF451, ZNF510
Column: supp_gr.276348.121_Supplemental_Table_S8.xlsx-Supp_Table_S8-Unnamed_1
Caption: Supplemental Material

Genes (16): GZMA, ISX, KRTAP1-1, KRTAP10-9, LYSMD4, NBR1, NINL, OR2L13, PCARE, PHETA2, SIPA1, SLC9C1, SPEG, SRRM4, STAC, VNN1
Column: supp_gr.276348.121_Supplemental_Table_S10.xlsx-Supp_Table_S10-Unnamed_1
Caption: Supplemental Material

Genes (162): ABCA10, ABCA13, ABCA8, ABCA9, ABCB4, ABCB5, ABCC11, ABCC12, ABCC2, ACAD10, ACAN, ACO1, ACSM4, ACSM5, ACTBL2, ADAM2, ADCY6, ADGRA1, ADGRV1, AFMID, AHNAK2, AK9, AKAP11, ALDH4A1, AMACR, ANKRD22, ANKRD26, AOC3, ARHGAP21, ASAP3, ASB18, ATAD3B, ATAD3C, ATF4, ATM, ATP10B, BBOF1, BCAR1, BEST2, BIN1, BKGD, BOC, BRICD5, BRME1, BUB1B, C4orf33, C6orf163, C8A, CA1, CACNG6, CAPN3, CAPN9, CAPS, CASP9, CASQ1, CCDC138, CCDC158, CCDC63, CCDC80, CD109, CD4, CEP250, CEP295, CES5A, CFAP107, CFAP276, CFAP58, CFAP61, CLDN22, CNKSR1, CNTNAP4, COL16A1, COL18A1, COL28A1, COL4A4, COL6A2, COL6A3, COL6A5, CTRB1, CYP1A1, CYP24A1, CYP4A22, CYP4B1, DBX1, DEF6, DNAH10, DNAH14, DNAH2, DNAH3, DNAH6, DNAH7, DNAH9, DNASE2B, DOCK2, DOCK7, DOK7, DPEP3, DRC3, DYSF, ECRG4, EPHA8, ERICH6, F5, FAM124A, FAM171B, FETUB, FGF20, FGGY, FLNB, FNDC7, FRAS1, FRMD4A, FUT2, GALNT11, GBGT1, GCC1, GNLY, GRIN3B, GRIP1, HDC, HEATR5A, IFT140, KIF25, KLHDC4, KRT26, KRT71, KRT74, KRTAP1-1, LAMA2, LGALS2, LMOD3, LPA, LRMDA, LRP2, MCMDC2, MLXIPL, MYO18B, MYOM2, NAGLU, NELL1, NIN, NOP14, OBSCN, OR1L1, OR2D2, OR2G3, OR2Y1, OR5AU1, OR6P1, PADI1, PCARE, PKP1, PNPLA7, QNG1, RNF32, RTEL1, SACK1D, SEC14L4, SEMA5B, SMIM8, TARS1, TENM4
Column: supp_gr.276348.121_Supplemental_Table_S6.xlsx-Supp_Table_S6-Supplemental_Table_S6_-_Page_1_of_1
Caption: Supplemental Material

Genes (212): ABCC12, ABCC2, ACAD10, ACSM4, ADGRV1, AFG2B, AHNAK2, ARHGAP21, ASAP3, ATAD3B, ATM, BBOF1, BCAR1, BIN1, BOC, BRICD5, BRME1, BUB1B, CAND2, CAPN9, CAPS, CCDC158, CCDC33, CCDC40, CD180, CD36, CD4, CD8A, CDK5RAP2, CELSR3, CENPF, CEP295, CES5A, CFAP107, CFAP157, CFAP58, CFAP61, CHD1L, CLDN22, CNGA4, CNTNAP4, COL12A1, COL16A1, COL28A1, COL6A2, COL6A3, CTRB1, CYP24A1, CYP2B6, CYP4A22, CYP4B1, DBX1, DDX11, DHRS4, DNAH1, DNAH2, DNAH3, DNAH9, DOCK7, DOK7, DPEP3, DRC3, DYSF, DZIP3, ECRG4, EME1, EPHA8, ERICH6, ETFBKMT, F5, FAM124A, FCRL3, FETUB, FGF20, FGFR1, FGGY, FHL3, FLNB, FNDC7, FRAS1, FRMD4A, FUT2, GAL3ST4, GALNT11, GBGT1, GCC1, GNLY, GPR3, GRIK4, GRIN3B, GRM8, GTSF1L, HEATR5A, HHIP, IFT140, ISX, ITPRIPL2, JTB, KANK1, KCNK15, KIF20B, KLHDC4, KRT26, KRT71, KRT74, KRT75, KRT8, KRTAP1-1, LAMA2, LAMB2, LAYN, LDB3, LMF1, LMOD3, LPA, LRMDA, LRP2, LTBP4, LYPLAL1, MAN2B2, MC1R, MCMDC2, MCOLN2, MLXIPL, MMACHC, MMP9, MRGPRX3, MRPL58, MST1R, MYCBPAP, MYH4, MYO18B, MYO1H, MYOM3, NCAPD2, NELL1, NEURL2, NINL, NKG7, NLRC5, NLRP1, NLRP14, NPC1, NRG1, OBSCN, OPRD1, OR10H4, OR10X1, OR1L1, OR2AE1, OR2D2, OR2G3, OR2L13, OR2Y1, OR4C11, OR4D2, OR5AU1, OR5B21, OR5L2, OR6P1, OR8J3, PADI1, PCARE, PCDH15, PCDHB6, PDE6A, PHLDB2, PKHD1, PKP1, PNPLA7, QTMAN, RAG1, RHBDF2, RNF32, ROR2, RPAP1, RTEL1, SACK1D, SAMD11, SCRN2, SEC14L4, SEMA5B, SERPINA9, SERPINB11, SGSH, SHQ1, SLC22A14, SLC38A8, SMIM8, SPMIP9, SPTA1, SRFBP1, STAC, SULT1C3, TAAR2, TANGO2, TARS1, TEP1, TET1, TFAP2E, TLL2, TOP1MT, TSPAN2, UBA7, UGGT2, UNC45B, UNC5B, UROC1, VPS54, VSIG10L, VWA3A, XDH
Column: supp_gr.276348.121_Supplemental_Table_S6.xlsx-Supp_Table_S6-Unnamed_1
Caption: Supplemental Material

Genes (198): AFG2B, BIN1, CEP295, CES5A, CFAP58, CFAP61, CHD1L, CNKSR1, CNTNAP4, CYP24A1, CYP4A22, CYP4B1, DNAH1, DRC7, F5, FAM124A, FETUB, FGGY, FLG, FLNB, FNDC7, FRAS1, GALNT11, GBGT1, GPR3, GPRIN3, HCRTR1, HDC, HEATR5A, HHIP, HOMER2, HSPA1L, IFT140, INCENP, IQCE, ITPRIPL2, KANK1, KCNH6, KCNH8, KIF20B, KIF2B, KLHDC4, KRT26, KRT7, KRT71, KRT75, KRT8, KRTAP1-1, LAMA2, LAMB2, LGALS2, LMF1, LOXHD1, LPA, LRMDA, LRP10, LTBP4, LYSMD4, MAN2B2, MC2R, MCMDC2, MEGF6, MFSD2B, MICAL3, MMACHC, MMP9, MRGPRX3, MYO18B, MYOF, MYOM1, MYOM3, NBR1, NEK10, NEK5, NELL1, NEURL2, NHLRC3, NINL, NLRC5, NLRP1, NLRP14, NOC3L, NPC1, NRG1, NUDT16L1, OBSCN, OPRD1, OR10X1, OR13C5, OR13C9, OR1A2, OR1I1, OR2AE1, OR2D2, OR2G3, OR2Y1, OR3A2, OR4D2, OR5AU1, OR5B21, OR5L2, OR6K3, OR6P1, OR8B12, OR8D4, PARP15, PCARE, PCDH15, PCDHA1, PCDHB6, PCYOX1, PDE6A, PHETA2, PJA2, PKD1L2, PKHD1, PKP1, PNPLA7, POLRMT, PPT1, PTPRM, PTX4, QRFPR, RAG1, RHBDF2, RHPN2, RNF32, RTEL1, SACK1D, SACS, SAMD11, SAXO1, SCRN2, SEMA5B, SERPINA9, SERPINB11, SGSH, SIPA1, SKIC3, SLC10A6, SLC22A14, SLC35D4, SLC38A8, SLC9D1, SMIM8, SNAP47, SPINK5, SPMIP9, SPTA1, SRFBP1, STAC, STKLD1, STPG2, SULT1C3, SYNE1, TAAR2, TAF4B, TARS1, TBC1D9B, TENM4, TEP1, TET1, TIAM2, TIMD4, TMC2, TMEM156, TMEM232, TOP1MT, TSPAN2, TTLL4, TTYH2, TUBGCP6, TYRP1, UBA7, UGGT2, UNC45B, UNC5B, UROC1, UTP20, VARS1, VIL1, VPS13D, VPS54, VSIG10L, VWA3A, VWA5B1, VWDE, WFDC3, WNK4, WWOX, ZC3H12A, ZC3HC1, ZNF175, ZNF506, ZNF510, ZNF528, ZNF534, ZNF671
Column: supp_gr.276348.121_Supplemental_Table_S6.xlsx-Supp_Table_S6-Unnamed_2
Caption: Supplemental Material

Paper: PMC9104696
